Paper: PMC12432352
Gene lists read by software from the paper's tables and supplementary files (Rummagene). Names were converted to human gene symbols, whatever the organism studied; row order is not kept.

Column: main.nxml-Table_1-Gene; mmc4.xlsx-Sheet1-Unnamed_5; mmc5.xlsx-Sheet1-Unnamed_5; mmc9.xlsx-Sheet1-Unnamed_9; mmc10.xlsx-Sheet1-Unnamed_9
Genes (10): ACTR3C, EEF1D, FNDC3A, HLA-B, HLA-DQB1, HS3ST4, LIF, PSORS1C1, SF3A1, TCN2

Column: mmc7.xlsx-Sheet1-Unnamed_5
Genes (14): ACBD5, CACNA2D3, CCHCR1, CDKN2B, CLEC4M, GCNT3, H2BC4, HLA-B, HLA-DQB1, HLA-DRB1, NUCB2, PHETA1, SF3A1, TCN2

Column: mmc12.xlsx-Sheet1-Unnamed_4
Genes (6): EEF1D, HLA-B, HLA-DQA1, HLA-DQB1, PSORS1C1, TCN2
